Source: Rummagene, which extracts columns of genes from supplementary tables. Genes are given as human symbols even where the study used another organism, and not in the table's order.

Genes (8): MRE11, PALB2, RAD51C, BRIP1, SUFU, HCLS1, MITF, CDKN2A
Column: nihpp-2025.07.29.25332166v1.nxml-Table_2-Gene

Genes (5): SLX4, ROS1, FANCM, RECQL5, SMO
Column: media-1.pdf-45-Unnamed_0

Genes (7): CTC1, RAD50, XRCC2, VPS45, RPS27A, STXBP2, FANCD2
Column: media-1.pdf-46-Unnamed_0

Genes (7): INPP5D, FGFR3, BRD4, ARHGEF12, BRCC3, CUX1, PRPF8
Column: media-1.pdf-50-Unnamed_0

Genes (7): ATM, BRD4, ADAMTS13, BRCC3, ATG2B, BRCA2, ARHGEF12
Column: media-1.pdf-54-Unnamed_0; media-1.pdf-55-Unnamed_0

Genes (5): BRIP1, CDKN2A, CASP10, CTC1, CHEK2
Column: media-1.pdf-56-Unnamed_1

Genes (9): DNMT3A, CUX1, CTC1, DNAH9, DHX34, ERBB2, DNAH5, FANCA, DDX54
Column: media-1.pdf-57-Unnamed_0; media-1.pdf-58-Unnamed_0

Genes (8): FGFR3, HCLS1, FANCD2, GBA1, MITF, GATA2, FANCM, INPP5D
Column: media-1.pdf-59-Unnamed_1

Genes (8): NTHL1, PRF1, PALB2, MITF, MYO5A, MRE11, MUTYH, NFKBIE
Column: media-1.pdf-60-Unnamed_1

Genes (9): RASA2, PRF1, RPS27A, RECQL4, PRPF8, RAD51C, ROS1, RECQL5, RAD50
Column: media-1.pdf-61-Unnamed_0; media-1.pdf-62-Unnamed_0

Genes (8): SETDB1, STXBP2, SUFU, SLX4, SMO, SBDS, SYNE1, TNFRSF13B
Column: media-1.pdf-63-Unnamed_1

Genes (7): ZCCHC8, TNFRSF13B, XRCC2, TP53, VPS45, XPC, VPS13B
Column: media-1.pdf-64-Unnamed_1

Genes (25): ALAS2, ATG2B, BTK, ADA, BLM, ATM, ARID5B, APOA2, CD40LG, CD70, CEBPE, ANKRD26, CEBPA, BRCA1, BRIP1, CDKN2A, CARD11, CD27, CASP10, ARID1A, CDKN2B, CBL, APOA1, BRCA2, ADA2
Column: media-1.pdf-66-Gene

Paper: PMC12324642
